Paper: PMC12685646
Gene lists read by software from the paper's tables and supplementary files (Rummagene). Names were converted to human gene symbols, whatever the organism studied; row order is not kept.

Column: DataSheet1.pdf-0-Unnamed_0
Genes (24): ADHFE1, AIFM2, AKR1C1, ALDH3A2, BNIP3, DCXR, FASN, G6PD, GPX2, GSR, HSD17B7, NQO1, PGD, PPARGC1A, PRDX1, PRKAA2, PTGES2, PTGR1, PYCR2, QSOX2, SLC7A11, SRXN1, TXN, UGDH

Column: Table1.xlsx-Table_S7-Unnamed_1
Genes (21): ABCD1, ABHD3, ACADM, ACAP1, ACTN4, ADAM28, ADRM1, AICDA, AIF1, AIM2, AKT3, ASB2, ATM, BTN2A2, CBX6, CCL3L1, CCR2, CD22, CD70, CREB5, PTGES2

Column: Table1.xlsx-Table_S7-Unnamed_2
Genes (21): ADAM12, AHCYL1, AHNAK, AHSA1, APOL3, AXL, BIRC3, C1QC, CASP3, CCL1, CCNA2, CD101, CD14, CD180, CD72, CDA, CSRP2, CYBB, DAB2, QSOX2, TBX21

Column: Table1.xlsx-Table_S7-Unnamed_3
Genes (20): ADAM8, ADCY9, ALDH1A2, ARHGAP10, BRIP1, BST2, C1GALT1C1, CAPG, CASQ1, CCL14, CD109, CD2, CD79B, CDKN3, CHST15, CLEC5A, DAPK1, DDX17, NIBAN3, PYCR2

Column: Table1.xlsx-Table_S7-Unnamed_4
Genes (21): AHCYL2, ALDH3A2, AQP3, ATP10D, BLK, CCL20, CCL23, CCL3L3, CCT6B, CD300E, CD86, CDH2, CLCN5, CNPY3, DLC1, F13A1, FCRL1, FOXP3, HIGD1A, S100A12, SLC7A11

Column: Table1.xlsx-Table_S7-Unnamed_5
Genes (21): ALCAM, ALDH9A1, APOBEC3A, C3AR1, CCL26, CCL4, CD19, CD207, CD37, CNPY4, CRTAM, CXCR4, DARS1, DNAJC12, ENPP1, FCER1G, FCRL3, GSR, IDH3A, ITGA4, PGGHG

Column: Table1.xlsx-Table_S7-Unnamed_6
Genes (21): ALOX15, B3GALNT1, BMI1, CASP5, CCL5, CCR5, CD300LB, CD302, CD3D, CREB1, CSF2RA, DOCK9, DUSP6, FCER1A, FCGR2A, FCGR3B, FCRL5, IL3RA, L1CAM, MS4A1, SRXN1

Column: Table1.xlsx-Table_S7-Unnamed_7
Genes (21): AKR1C1, AMT, ATP5F1B, BBS12, BZW2, CCNB1, CD160, CD3E, CNR1, CRTC2, CTSZ, EXOSC9, FCGR2B, FCRL4, FCRLA, FGF7, GNAI1, LIPA, MAGED1, MMP25, TNFRSF17

Column: Table1.xlsx-Table_S7-Unnamed_8
Genes (20): ARL1, ATP5MG, BST1, CCR7, CD3G, CD55, CD63, CNR2, CRTC3, CXCL1, EZH2, FCGR3A, FKBP4, GPX2, HAL, HDAC9, LAMP3, LRP1, MYC, NUCB2

Column: Table1.xlsx-Table_S7-Unnamed_9
Genes (21): ATIC, ATP6V1A, CD151, CD69, CFLAR, COL4A1, CSF2, CYTH1, DUSP2, EIF1, FERMT3, GDE1, GLUD1, GNG7, HLA-DQA1, INKA2, LRRC42, NRP2, OFD1, PTGR1, RUNX2

Column: Table1.xlsx-Table_S7-Unnamed_10
Genes (21): ATP5F1A, BCL2L1, CD47, CD8A, CMKLR1, CYLD, DAXX, EIF4A1, ESCO2, FFAR2, GM2A, GPSM3, HVCN1, IL34, KLRC1, MARCO, MICAL3, OGT, OSBPL1A, SORL1, TXN

Column: Table1.xlsx-Table_S7-Unnamed_11
Genes (21): C1QB, CAPZA1, CD48, CETN3, DAPP1, DGKH, ELMO2, ETS1, FPR1, FUT4, GUSB, IL18BP, MAK, MMP12, NCOA4, PDE4B, PDIA4, PGD, RUBCN, SOX5, SPIB

Column: Table1.xlsx-Table_S7-Unnamed_12
Genes (21): CD52, CSE1L, CXCR1, DLL4, EXO1, FCRL6, FPR2, FYN, HLA-DOB, ICAM2, IL1RN, IL4R, LILRA5, MNDA, NCF1, NEFL, PHLDA1, PRDX1, SERTAD2, SNURF, STAT5A

Column: Table1.xlsx-Table_S7-Unnamed_13
Genes (19): CD53, DCXR, DPYD, EXOC6, FLT3LG, FRAT2, GEMIN6, GLIPR1, IL32, ITGAL, MRC1, NOL11, PDGFRL, PLA2G4A, RDX, SIRPA, SPCS3, STAT5B, STEAP4

Column: Table1.xlsx-Table_S7-Unnamed_14
Genes (21): CCNA1, CD59, ERBB3, FASN, GNLY, GPR27, GSS, GZMM, IARS1, ITGAM, LAMP2, MGAM, MS4A6A, NTRK1, P2RY10, PNOC, PTGS1, RAB27B, RRAGD, TLR9, TMED2

Column: Table1.xlsx-Table_S7-Unnamed_15
Genes (20): ADHFE1, BTNL8, C5AR2, CD6, CEACAM8, ENG, F11R, FCRL2, GPT2, HAPLN3, IFITM2, ITK, LILRB5, PARVG, PELO, RARA, RBMS3, REPS1, SP100, TACSTD2

Column: Table1.xlsx-Table_S7-Unnamed_16
Genes (19): BACH2, CD68, CXCR2, FCAR, GZMA, HLA-DMB, INPP5F, ITGB1, KIF11, KLRG1, NOS2, PLEK, PSAP, PTGR2, RNASE2, RNF125, RNF128, SCG2, TXNIP

Column: Table1.xlsx-Table_S7-Unnamed_17
Genes (20): CAVIN2, CD7, CR2, CYRIA, GZMH, HLA-DPA1, HSPA4, IGF1, ITGB2, KNTC1, MS4A2, PRSS23, PTGER2, RAB38, SIGLEC1, SRA1, STAP1, TMPRSS3, TNFRSF10C, TXNRD2

Column: Table1.xlsx-Table_S7-Unnamed_18
Genes (19): BASP1, CD96, FASLG, GATA3, GZMK, HLA-DPB1, HSD17B7, HSPB6, ITGA2B, KLF5, NUF2, PLAU, PTGES2, PTGIR, SIGLEC14, TAGAP, TCL1A, TNFRSF11A, TNFRSF6B

Column: Table1.xlsx-Table_S7-Unnamed_19
Genes (19): AKNA, BIRC5, BNIP3, CFHR3, CSF3R, FCGR1A, GABARAP, IFI16, IGSF6, IL2RB, ISM2, LSP1, PRC1, S100A8, SIGLEC6, ST8SIA4, TOX4, TREM1, ZCCHC2

Column: Table1.xlsx-Table_S7-Unnamed_20
Genes (18): ARHGAP25, CDC25C, CHRM3, FN1, GPX1, HK3, ITIH2, LCK, LIME1, NDUFB9, PSAT1, S100A9, SLC18A2, STAB1, TAL1, TREML1, UBA52, UGDH

Column: Table1.xlsx-Table_S7-Unnamed_21
Genes (16): AMPD2, CCL21, CDC7, CLEC7A, FSTL1, G6PD, KDM4C, KRT23, LTK, MPZL1, PKM, RGS1, RHOA, TFEC, ULBP1, VNN1

Column: Table1.xlsx-Table_S7-Unnamed_22
Genes (15): CD27, CENPF, CLTB, COL23A1, FES, FUCA1, KIR2DS4, NFKBIA, NKG7, NQO1, PROK2, RTKN2, SFXN3, SLC25A37, TIPIN

Column: Table1.xlsx-Table_S7-Unnamed_23
Genes (15): ALDH3A2, C1orf162, CD38, COL4A4, CXCR6, GBP3, KIRREL3, NPL, PIK3IP1, RALB, SAMSN1, SETD7, SIRPG, TNFSF14, TPK1

Column: Table1.xlsx-Table_S7-Unnamed_24
Genes (14): AIFM2, CLEC17A, COL5A3, DHFR, FZD2, GLS2, PTRH2, RETNLB, SDCBP, SELL, SIK1, SMAD4, TREML4, UQCRB

Column: Table1.xlsx-Table_S7-Unnamed_25
Genes (14): CLEC9A, DAB1, EVI5, GASK1B, GRB2, NFATC2IP, PPARGC1A, RNF141, STX4, TIMM13, TRAT1, TRIB2, USP9Y, VNN2

Column: Table1.xlsx-Table_S7-Unnamed_26
Genes (12): CLECL1, DLEU7, GSTA4, HNMT, LST1, MICB, PRKAA2, SEC14L1, TRADD, WIPF1, XPO6, ZAP70

Column: Table1.xlsx-Table_S7-Unnamed_27
Genes (9): BCL2, CLEC4C, DOC2B, HELLS, KIR2DL1, MSRB1, SLC15A3, VIM, ZCRB1

Column: Table1.xlsx-Table_S7-Unnamed_28
Genes (8): CD4, CDC5L, EMP1, EMP3, IL26, KIR2DL3, TNFAIP2, XRCC6

Column: Table1.xlsx-Table_S7-Unnamed_29
Genes (7): CD300LF, F12, FGF18, KIR3DL1, LAIR2, NME8, UBD

Column: Table1.xlsx-Table_S7-Unnamed_30
Genes (6): ABTB1, ACTR3, FRMD4A, FURIN, FUT5, KIR3DL2

Column: Table1.xlsx-Table_S7-Unnamed_31
Genes (6): CRYBB1, FZR1, GAB3, KLHL21, NCR1, RAB1A

Column: Table1.xlsx-Table_S7-Unnamed_32
Genes (5): FOSL1, GATM, HRH1, PHRF1, SLA

Column: Table1.xlsx-Table_S7-Unnamed_33
Genes (5): GFPT2, HLA-DQA2, IGFBP5, TSLP, WNT5B
